Gene lists read by software from the paper's tables and supplementary files (Rummagene). Names were converted to human gene symbols, whatever the organism studied; row order is not kept.

Genes (16): EDNRB, FAR2, GAPDHS, GPR143, GYG2, IGSF11, INPP4B, LEF1, MLANA, PAX3, SERPINE2, SLC45A2, SLC6A15, TRIM63, TRPM1, TYR
Column: v1.xml-Table_1-Unnamed_1

Paper: PMC6333525
